Paper: PMC12212085
Gene lists read by software from the paper's tables and supplementary files (Rummagene). Names were converted to human gene symbols, whatever the organism studied; row order is not kept.

Column: Supplemental_Tables.xlsx-S8_motifDisruption_by_caQTL-Unnamed_3
Genes (276): AHR, AR, ARID2, ARID3A, ARID3B, ARID3C, ARID5A, ARID5B, ARNT, ATF1, ATF2, ATF3, ATF4, ATF5, ATF6, ATF6B, BACH1, BATF, BCL6, BHLHA15, BHLHE40, BPTF, CBFB, CEBPA, CEBPB, CENPB, CIC, CREB1, CREM, CTCF, CUX2, CXXC1, DDIT3, DNMT1, E2F3, E2F4, E4F1, EGR1, ELF1, ELF2, ELF3, ELK1, ELK3, ELK4, ENO1, EP300, EPAS1, ERF, ESR1, ESRRA, ETS1, ETS2, ETV5, ETV6, FLI1, FOS, FOXA1, FOXA2, FOXA3, FOXF1, FOXJ2, FOXJ3, FOXK1, FOXM1, FOXO1, FOXO3, FOXP4, FUBP1, GATA4, GATA6, GLIS2, GLIS3, GMEB2, GRHL1, HAND2, HBP1, HES1, HESX1, HEY2, HHEX, HIC1, HIF1A, HINFP, HIVEP2, HLF, HLTF, HLX, HMBOX1, HMG20B, HMGA1, HNF1A, HNF4A, HNF4G, HSF1, ID2, ID3, IKZF4, IRF1, IRF2, IRF3, IRF5, IRF7, IRF9, JUN, JUNB, JUND, KDM2B, KLF12, KLF13, KLF15, KLF3, KLF4, KLF6, KLF9, LBX2, LCOR, LHX2, LIN54, MAF, MAFB, MAFK, MAX, MAZ, MBD2, MECP2, MEF2A, MEIS1, MGA, MLXIPL, MTF1, MXI1, MYPOP, MZF1, NAIF1, NFAT5, NFATC3, NFE2L1, NFE2L2, NFIL3, NFIX, NFKB1, NFKB2, NFYA, NFYB, NFYC, NKX3-1, NR1H4, NR1I3, NR2C1, NR2C2, NR2F1, NR2F2, NR2F6, NR3C1, NR3C2, NR4A2, NR5A2, NR6A1, NRF1, ONECUT1, ONECUT2, PATZ1, PBX1, PBX2, PKNOX1, POU2F1, POU5F1, POU6F1, PPARA, PPARG, PRDM4, PROX1, PURA, RARB, RARG, RBPJ, RELA, REST, RFX1, RFX5, RFX7, RORA, RORC, RREB1, RUNX3, RXRA, RXRB, SIX5, SMAD1, SMAD2, SMAD3, SMARCC2, SNAI2, SOX12, SOX13, SOX18, SOX4, SOX7, SOX9, SP1, SP2, SPI1, SREBF1, SREBF2, SRF, STAT1, STAT2, STAT3, STAT4, STAT5A, STAT6, TBP, TBX15, TBX2, TBX3, TCF12, TCF3, TCF7, TCF7L1, TCF7L2, TEAD1, TEAD3, TEAD4, TEF, TERF2, TFAP4, TFCP2, TGIF1, THAP1, THRA, THRB, TOPORS, TP53, USF2, XBP1, YBX1, YY1, ZBTB1, ZBTB3, ZBTB33, ZBTB4, ZBTB42, ZBTB49, ZBTB6, ZBTB7A, ZBTB7B, ZEB1, ZFHX3, ZFX, ZFY, ZHX1, ZIC1, ZKSCAN1, ZKSCAN4, ZNF143, ZNF148, ZNF202, ZNF219, ZNF263, ZNF274, ZNF281, ZNF282, ZNF333, ZNF35, ZNF350, ZNF384, ZNF410, ZNF524, ZNF589, ZNF652, ZNF691, ZNF740, ZNF75A, ZNF76, ZNF784, ZSCAN16

Column: Supplemental_Tables.xlsx-S8_motifDisruption_by_caQTL-Unnamed_4
Genes (277): AHR, AR, ARID2, ARID3A, ARID3B, ARID3C, ARID5A, ARID5B, ARNT, ATF1, ATF2, ATF3, ATF4, ATF5, ATF6, ATF6B, BACH1, BATF, BCL6, BHLHA15, BHLHE40, BPTF, CBFB, CEBPA, CEBPB, CENPB, CIC, CREB1, CREM, CTCF, CUX2, CXXC1, DDIT3, DNMT1, E2F3, E2F4, E4F1, EGR1, ELF1, ELF2, ELF3, ELK1, ELK3, ELK4, ENO1, EP300, EPAS1, ERF, ESR1, ESRRA, ETS1, ETS2, ETV5, ETV6, FLI1, FOS, FOXA1, FOXA2, FOXA3, FOXF1, FOXJ2, FOXJ3, FOXK1, FOXM1, FOXO1, FOXO3, FOXP4, FUBP1, GATA4, GATA6, GLIS2, GLIS3, GMEB2, GRHL1, HAND2, HBP1, HES1, HESX1, HEY2, HHEX, HIC1, HIF1A, HINFP, HIVEP2, HLF, HLTF, HLX, HMBOX1, HMG20B, HMGA1, HNF1A, HNF4A, HNF4G, HOMEZ, HSF1, ID2, ID3, IKZF4, IRF1, IRF2, IRF3, IRF5, IRF7, IRF9, JUN, JUNB, JUND, KDM2B, KLF12, KLF13, KLF15, KLF3, KLF4, KLF6, KLF9, LBX2, LCOR, LHX2, LIN54, MAF, MAFB, MAFK, MAX, MAZ, MBD2, MECP2, MEF2A, MEIS1, MGA, MLXIPL, MTF1, MXI1, MYPOP, MZF1, NAIF1, NFAT5, NFATC3, NFE2L1, NFE2L2, NFIL3, NFIX, NFKB1, NFKB2, NFYA, NFYB, NFYC, NKX3-1, NR1H4, NR1I3, NR2C1, NR2C2, NR2F1, NR2F2, NR2F6, NR3C1, NR3C2, NR4A2, NR5A2, NR6A1, NRF1, ONECUT1, ONECUT2, PATZ1, PBX1, PBX2, PKNOX1, POU2F1, POU5F1, POU6F1, PPARA, PPARG, PRDM4, PROX1, PURA, RARB, RARG, RBPJ, RELA, REST, RFX1, RFX5, RFX7, RORA, RORC, RREB1, RUNX3, RXRA, RXRB, SIX5, SMAD1, SMAD2, SMAD3, SMARCC2, SNAI2, SOX12, SOX13, SOX18, SOX4, SOX7, SOX9, SP1, SP2, SPI1, SREBF1, SREBF2, SRF, STAT1, STAT2, STAT3, STAT4, STAT5A, STAT6, TBP, TBX15, TBX2, TBX3, TCF12, TCF3, TCF7, TCF7L1, TCF7L2, TEAD1, TEAD3, TEAD4, TEF, TERF2, TFAP4, TFCP2, TGIF1, THAP1, THRA, THRB, TOPORS, TP53, USF2, XBP1, YBX1, YY1, ZBTB1, ZBTB3, ZBTB33, ZBTB4, ZBTB42, ZBTB49, ZBTB6, ZBTB7A, ZBTB7B, ZEB1, ZFHX3, ZFX, ZFY, ZHX1, ZIC1, ZKSCAN1, ZKSCAN4, ZNF143, ZNF148, ZNF202, ZNF219, ZNF263, ZNF274, ZNF281, ZNF282, ZNF333, ZNF35, ZNF350, ZNF384, ZNF410, ZNF524, ZNF589, ZNF652, ZNF691, ZNF740, ZNF75A, ZNF76, ZNF784, ZSCAN16

Column: Supplemental_Tables.xlsx-S8_motifDisruption_by_caQTL-Unnamed_7
Genes (202): AHR, ARID2, ARID3A, ARID3B, ARID3C, ARID5A, ARID5B, ARNT, ATF1, ATF4, ATF5, ATF6, BACH1, BATF, BCL6, BPTF, CEBPA, CENPB, CIC, CREB1, CREM, CTCF, CUX2, CXXC1, DDIT3, DNMT1, E4F1, EGR1, ELF2, ELF3, ELK3, ELK4, EP300, EPAS1, ESR1, ETS1, ETV5, ETV6, FLI1, FOS, FOXA1, FOXF1, FOXJ3, FOXK1, FOXM1, FUBP1, GLIS3, GMEB2, HAND2, HES1, HESX1, HEY2, HHEX, HIC1, HIF1A, HINFP, HIVEP2, HLTF, HLX, HMBOX1, HMG20B, HMGA1, HNF1A, HNF4G, HSF1, IKZF4, IRF1, IRF5, JUND, KDM2B, KLF12, KLF13, KLF15, KLF3, KLF6, KLF9, LCOR, LHX2, LIN54, MAF, MAFB, MAZ, MBD2, MECP2, MEF2A, MEIS1, MGA, MLXIPL, MTF1, MXI1, MYPOP, MZF1, NFAT5, NFKB1, NFYA, NFYB, NKX3-1, NR1H4, NR2C2, NR2F1, NR2F2, NR2F6, NR3C1, NR3C2, NR4A2, NR5A2, NR6A1, NRF1, ONECUT2, PATZ1, PBX1, PKNOX1, POU2F1, POU5F1, POU6F1, PPARA, PPARG, PRDM4, PROX1, PURA, RARB, RARG, RBPJ, RELA, REST, RFX1, RFX5, RFX7, RORA, RREB1, RUNX3, RXRB, SIX5, SMAD1, SMAD2, SOX12, SOX18, SOX4, SOX9, SP2, SPI1, SREBF1, SREBF2, SRF, STAT2, STAT4, STAT5A, STAT6, TBX2, TBX3, TCF12, TCF3, TCF7, TCF7L1, TCF7L2, TEAD1, TEAD3, TEAD4, TEF, TERF2, TFAP4, TFCP2, TGIF1, THRA, TOPORS, TP53, YY1, ZBTB1, ZBTB3, ZBTB33, ZBTB4, ZBTB42, ZBTB49, ZBTB6, ZBTB7A, ZBTB7B, ZEB1, ZFHX3, ZFX, ZFY, ZHX1, ZIC1, ZKSCAN1, ZNF143, ZNF148, ZNF202, ZNF219, ZNF263, ZNF274, ZNF281, ZNF282, ZNF333, ZNF35, ZNF350, ZNF384, ZNF410, ZNF524, ZNF589, ZNF691, ZNF740, ZNF784, ZSCAN16

Column: Supplemental_Tables.xlsx-S8_motifDisruption_by_caQTL-Unnamed_8
Genes (203): AHR, ARID2, ARID3A, ARID3B, ARID3C, ARID5A, ARID5B, ARNT, ATF1, ATF4, ATF5, ATF6, BACH1, BATF, BCL6, BPTF, CEBPA, CENPB, CIC, CREB1, CREM, CTCF, CUX2, CXXC1, DDIT3, DNMT1, E4F1, EGR1, ELF2, ELF3, ELK3, ELK4, EP300, EPAS1, ESR1, ETS1, ETV5, ETV6, FLI1, FOS, FOXA1, FOXF1, FOXJ3, FOXK1, FOXM1, FUBP1, GLIS3, GMEB2, HAND2, HES1, HESX1, HEY2, HHEX, HIC1, HIF1A, HINFP, HIVEP2, HLTF, HLX, HMBOX1, HMG20B, HMGA1, HNF1A, HNF4G, HOMEZ, HSF1, IKZF4, IRF1, IRF5, JUND, KDM2B, KLF12, KLF13, KLF15, KLF3, KLF6, KLF9, LCOR, LHX2, LIN54, MAF, MAFB, MAZ, MBD2, MECP2, MEF2A, MEIS1, MGA, MLXIPL, MTF1, MXI1, MYPOP, MZF1, NFAT5, NFKB1, NFYA, NFYB, NKX3-1, NR1H4, NR2C2, NR2F1, NR2F2, NR2F6, NR3C1, NR3C2, NR4A2, NR5A2, NR6A1, NRF1, ONECUT2, PATZ1, PBX1, PKNOX1, POU2F1, POU5F1, POU6F1, PPARA, PPARG, PRDM4, PROX1, PURA, RARB, RARG, RBPJ, RELA, REST, RFX1, RFX5, RFX7, RORA, RREB1, RUNX3, RXRB, SIX5, SMAD1, SMAD2, SOX12, SOX18, SOX4, SOX9, SP2, SPI1, SREBF1, SREBF2, SRF, STAT2, STAT4, STAT5A, STAT6, TBX2, TBX3, TCF12, TCF3, TCF7, TCF7L1, TCF7L2, TEAD1, TEAD3, TEAD4, TEF, TERF2, TFAP4, TFCP2, TGIF1, THRA, TOPORS, TP53, YY1, ZBTB1, ZBTB3, ZBTB33, ZBTB4, ZBTB42, ZBTB49, ZBTB6, ZBTB7A, ZBTB7B, ZEB1, ZFHX3, ZFX, ZFY, ZHX1, ZIC1, ZKSCAN1, ZNF143, ZNF148, ZNF202, ZNF219, ZNF263, ZNF274, ZNF281, ZNF282, ZNF333, ZNF35, ZNF350, ZNF384, ZNF410, ZNF524, ZNF589, ZNF691, ZNF740, ZNF784, ZSCAN16

Column: Supplemental_Tables.xlsx-S13_driverPeak_motifEnrich-Unnamed_1
Genes (283): AHR, AR, ARID2, ARID3A, ARID3B, ARID3C, ARID5A, ARID5B, ARNT, ATF1, ATF2, ATF3, ATF4, ATF5, ATF6, ATF6B, BACH1, BATF, BCL6, BCL6B, BHLHA15, BHLHE40, BPTF, CBFB, CDC5L, CEBPA, CEBPB, CENPB, CIC, CREB1, CREM, CTCF, CUX2, CXXC1, DDIT3, DNMT1, E2F3, E2F4, E4F1, EGR1, ELF1, ELF2, ELF3, ELK1, ELK3, ELK4, ENO1, EP300, EPAS1, ERF, ESR1, ESRRA, ETS1, ETS2, ETV5, ETV6, FLI1, FOS, FOXA1, FOXA2, FOXA3, FOXF1, FOXJ2, FOXJ3, FOXK1, FOXM1, FOXO1, FOXO3, FOXP4, FUBP1, GATA4, GATA6, GLIS2, GLIS3, GMEB2, GRHL1, HAND2, HBP1, HES1, HESX1, HEY2, HHEX, HIC1, HIF1A, HINFP, HIVEP2, HLF, HLTF, HLX, HMBOX1, HMG20B, HMGA1, HNF1A, HNF4A, HNF4G, HOMEZ, HSF1, ID2, ID3, IKZF4, IRF1, IRF2, IRF3, IRF5, IRF7, IRF9, JUN, JUNB, JUND, KDM2B, KLF12, KLF13, KLF15, KLF3, KLF4, KLF6, KLF9, LBX2, LCOR, LHX2, LIN54, MAF, MAFB, MAFK, MAX, MAZ, MBD2, MECP2, MEF2A, MEIS1, MGA, MLXIPL, MTF1, MXI1, MYPOP, MZF1, NAIF1, NFAT5, NFATC3, NFE2L1, NFE2L2, NFIL3, NFIX, NFKB1, NFKB2, NFYA, NFYB, NFYC, NKX3-1, NR1H4, NR1I3, NR2C1, NR2C2, NR2F1, NR2F2, NR2F6, NR3C1, NR3C2, NR4A2, NR5A2, NR6A1, NRF1, ONECUT1, ONECUT2, PATZ1, PBX1, PBX2, PKNOX1, POU2F1, POU5F1, POU6F1, PPARA, PPARG, PRDM4, PROX1, PURA, RARB, RARG, RBPJ, RELA, REST, RFX1, RFX5, RFX7, RORA, RORC, RREB1, RUNX3, RXRA, RXRB, SIX5, SMAD1, SMAD2, SMAD3, SMARCC2, SNAI2, SOX12, SOX13, SOX18, SOX4, SOX7, SOX9, SP1, SP2, SPI1, SREBF1, SREBF2, SRF, STAT1, STAT2, STAT3, STAT4, STAT5A, STAT6, TBP, TBX15, TBX19, TBX2, TBX3, TCF12, TCF3, TCF7, TCF7L1, TCF7L2, TEAD1, TEAD3, TEAD4, TEF, TERF2, TFAP4, TFCP2, TGIF1, THAP1, THRA, THRB, TOPORS, TP53, USF2, VTN, XBP1, YBX1, YY1, ZBTB1, ZBTB3, ZBTB33, ZBTB4, ZBTB42, ZBTB49, ZBTB6, ZBTB7A, ZBTB7B, ZEB1, ZFHX3, ZFX, ZFY, ZHX1, ZIC1, ZKSCAN1, ZKSCAN4, ZNF143, ZNF148, ZNF202, ZNF219, ZNF232, ZNF263, ZNF274, ZNF281, ZNF282, ZNF32, ZNF333, ZNF35, ZNF350, ZNF384, ZNF410, ZNF524, ZNF589, ZNF652, ZNF691, ZNF740, ZNF75A, ZNF76, ZNF784, ZSCAN16

Column: Supplemental_Tables.xlsx-S15_targetGenes_eQTL-Unnamed_1
Genes (881): AADAC, ABCA10, ABCB9, ABCC11, ABCD4, ABHD12, ABO, ABTB3, ACAD9, ACCS, ACTG1, ACTR5, ADA2, ADAMTS14, ADAR, ADARB2, ADAT1, ADCY4, ADCYAP1R1, ADGRE5, ADH5, ADORA2B, AFG2B, AFP, AGBL2, AGTR1, AGXT, AK1, AKAP10, AKAP6, AKIP1, AKNA, AKR7A2, ALDH18A1, ALDH1A2, ALDH1L1, ALDH6A1, ALKBH8, ALOX5, ALPL, AMIGO1, AMN, AMZ2, ANGPTL3, ANKEF1, ANKLE2, ANKRD65, ANO5, ANXA13, AP1AR, AP1G2, AP3M2, AP4M1, APEH, APOBEC3G, APOC4, APOL5, ARHGAP1, ARHGAP10, ARHGAP24, ARHGAP33, ARHGEF19, ARHGEF28, ARHGEF37, ARID4B, ARIH2, ARL17B, ARMC9, ARPC5, ARPP21, ARRDC1, ASAP3, ASCL1, ATAD3C, ATG16L1, ATG7, ATP11A, ATP2C2, ATXN7L2, B3GAT1, B3GLCT, B4GALT7, BAK1, BBS5, BCHE, BCKDHB, BCO2, BEAN1, BEGAIN, BIVM, BKGD, BMAL2, BMPR2, BRCA1, BRD3OS, BTN3A1, C19orf25, C1orf115, C1orf21, C6orf141, C8G, C9orf152, C9orf72, CACNA2D2, CALD1, CALM3, CAMK2B, CAMLG, CAND1, CAPN12, CAPN8, CARS2, CASP7, CASP9, CBX6, CBY1, CCDC13, CCDC163, CCDC170, CCDC25, CCDC68, CCDC69, CCDC88C, CCNO, CCT5, CD22, CD276, CD2BP2, CD9, CDA, CDC14A, CDC16, CDC25A, CDC26, CDC7, CDK2AP2, CDK5RAP2, CDK5RAP3, CEACAM21, CELSR2, CEP15, CEP192, CEP85L, CEPT1, CFAP46, CFAP91, CFAP97, CHAD, CHEK2, CHI3L1, CHL1, CHRNA4, CHST15, CIAO3, CIB2, CIZ1, CKAP2, CLBA1, CLDN16, CLEC16A, CLXN, CMTR2, CNIH4, CNST, CNTLN, COA5, COA8, COL23A1, COL26A1, COL9A3, COLGALT2, COQ2, CORO1C, CPE, CPNE3, CRK, CRMP1, CRYBB2, CSE1L, CSGALNACT2, CSTPP1, CTNND2, CTSC, CTSD, CTSF, CTSW, CWH43, CYB561D2, CYB5R3, CYP1B1, CYP27A1, CYP4V2, CYREN, DACT2, DAGLB, DALRD3, DAP, DBF4B, DCP2, DDHD2, DDT, DDTL, DDX11, DECR2, DEMA1, DENND2D, DFFB, DGCR2, DHRS1, DHRS7, DIABLO, DMTN, DNA2, DNAAF3, DNAAF5, DNAH6, DNAJA1, DNAJB12, DNAJC15, DNAJC18, DNAJC22, DOCK8, DOK7, DOP1B, DPP3, DSE, DSG2, DTYMK, DUSP14, DUSP18, EARS2, ECM2, EDEM3, EEF1AKMT3, EFCAB13, EFCAB14, EFHD1, EGLN3, EIF1AD, ELFN2, ELMOD1, ELOVL2, EMC9, ENAH, ENDOG, ENTPD5, EPHA2, EPPK1, EPS15, EPS8L2, ERAP2, ERCC6L2, ERO1B, ERP27, ESCO2, ETHE1, ETNK1, ETV2, ETV7, EVC, EVC2, EVI5L, EXOC3, EYA3, EZR, F12, F13A1, F2RL1, FADS1, FADS3, FAM111A, FAM131A, FAM171A1, FAM174B, FAM184A, FAM228B, FAM47E, FAM53A, FANCA, FASTKD4, FBH1, FCRLB, FEM1B, FGF17, FHIP2A, FHIP2B, FIGNL2, FIRRM, FKBP11, FKBP9, FMO4, FOXO6, FOXRED2, FRA10AC1, FRMPD1, FSCN2, FSD2, GAB2, GALC, GALK1, GALNT15, GALP, GALR3, GAS2, GAS6, GASK1A, GCC2, GFOD1, GGT1, GHRHR, GIMAP2, GJB3, GKAP1, GLMP, GLO1, GLRB, GLT1D1, GM2A, GNMT, GON4L, GPAT4, GPHN, GPR108, GPR180, GPR37, GPR75, GPR88, GPX7, GRAMD1A, GREM1, GRHL1, GRTP1, GSAP, GSDMA, GSTA2, GSTM3, GSTM5, GSTT2B, GSTZ1, H3-3A, H4C8, HBS1L, HEBP1, HELB, HERPUD2, HIBADH, HID1, HIGD1A, HIVEP3, HKDC1, HLA-DQA1, HLA-DQB2, HLA-DRB5, HLA-F, HMCN2, HMGCL, HPS1, HRAS, HUS1, IAH1, IBTK, ICAM5, IDH2, IFI27L1, IFI27L2, IFNAR1, IGHMBP2, IGSF23, IL17RB, IL18R1, IL1RAP, IL20RB, IL4R, IQGAP1, IRAK1BP1, IRF5, ITPKC, JOSD1, JPT2, KALRN, KANSL1, KAT8, KCNB1, KCNC2, KCNS3, KDM4B, KIAA1549, KIF16B, KIF17, KIFC3, KLHL30, KLHL31, KLK11, KNDC1, KNOP1, KREMEN1, LAMA5, LAMB1, LAPTM4B, LASP1, LASP1NB, LCLAT1, LDHC, LGALS1, LGI1, LGI4, LIAT1, LIPC, LITAF, LLGL1, LONRF2, LRATD1, LRCH1, LRCOL1, LRG1, LRP1B, LRP4, LRRC23, LRRC61, LTAP1, LY6E, LYNX1, LYSMD4, MAB21L4, MAD2L2, MAG, MALSU1, MANEA, MAP3K3, MAPRE2, MAST3, MBD4, MBL2, MBOAT1, MCC, MCF2L, MDN1, MED20, MED28, MEGF10, METTL14, METTL2B, MFSD6, MGRN1, MICB, MIF, MIMS1, MKNK1, MLIP, MMACHC, MMEL1, MMP17, MMP24OS, MOB3C, MOGAT2, MPHOSPH6, MPND, MRFAP1L2, MROH2B, MRPL14, MRPL21, MRPL35, MRPS10, MS4A14, MSH3, MTARC2, MTUS2, MUC3A, MVK, MVP, MXD3, MYBPH, MYO19, MYO5A, MYT1, NADSYN1, NALCN, NAPSA, NARF, NAV2, NAXD, NBPF3, NCMAP, NDFIP1, NDNF, NDUFA6, NDUFS5, NDUFV3, NECTIN2, NEK10, NFKBIB, NINJ2, NIPAL1, NIPAL3, NIPSNAP1, NMB, NME4, NME6, NMRAL1, NOD2, NOL11, NOL4, NOP14, NOTCH2, NPLOC4, NPM2, NPR2, NRDE2, NRTN, NRXN2, NSA2, NSUN7, NT5C3B, NT5DC3, NTN1, NTSR1, NUBPL, NUCB2, NUDT5, NUDT7, NUDT8, NUP50, NUP98, NXN, NYNRIN, OCA2, OGFOD3, OLFML1, OSGIN2, OSMR, OTUD1, PADI2, PALM3, PANX1, PAQR6, PARP9, PAX8, PDE11A, PDHB, PDZD8, PECR, PERP, PEX14, PEX2, PEX6, PFDN1, PFKL, PHLDB3, PHLPP2, PIDD1, PIGN, PIGP, PITPNC1, PKN3, PLA2G2A, PLA2G5, PLA2G6, PLAAT2, PLAAT3, PLCL2, PLEC, PLEKHA6, PLEKHH1, PLEKHO2, PLLP, PLPP7, PMPCA, PNMA8A, POFUT3, POLR1B, POLR1E, POLRMT, POMGNT2, PON1, PON2, PPCDC, PPDPF, PPFIBP1, PPIF, PPIL3, PPM1J, PPM1M, PPP1R18, PPP2R3C, PPWD1, PRAG1, PRCP, PRELID1, PRICKLE2, PRKACB, PRMT6, PROB1, PROC, PROCR, PRPF4, PRRG2, PRSS53, PRUNE2, PSD4, PSMA4, PSMD5, PSMG1, PSRC1, PTCH1, PTGR3, PTS, PVR, PYROXD1, PYROXD2, RAB29, RAB38, RAB40C, RAET1G, RALGPS2, RAMP3, RAPGEF5, RASA3, RASSF3, RBL2, RCAN1, RCAN3, REXO4, RGS19, RHBG, RIMBP2, RIN3, RIT1, RMDN1, RMI2, RNF144A, RNF157, ROPN1B, RPL8, RPL9, RPP25L, RPS6KA1, RPS6KB2, RPS7, RRN3, RTL6, RXRG, S100A10, S100A13, S100P, S1PR2, SACK1D, SAMD12, SAV1, SCAMP5, SCML4, SCN9A, SEBOX, SEC14L2, SEC16B, SEL1L3, SELE, SELENOO, SELENOW, SERGEF, SF3A3, SGSM2, SH3BP5L, SH3GLB2, SHD, SHMT1, SHROOM3, SIGLEC16, SIPA1L2, SIRAL2, SIRPB2, SKAP1, SLC12A8, SLC13A2, SLC15A4, SLC16A14, SLC17A4, SLC22A1, SLC22A11, SLC22A17, SLC22A3, SLC22A31, SLC25A27, SLC25A52, SLC29A3, SLC29A4, SLC2A11, SLC2A8, SLC2A9, SLC35C1, SLC37A1, SLC39A4, SLC44A1, SLC44A3, SLC47A1, SLC5A11, SLC5A9, SLC60A1, SLC66A1, SLC67A1, SLC68A1, SLC7A9, SLFN5, SMARCB1, SMCO3, SMCR8, SMG1, SMG5, SMIM13, SMIM20, SMOC1, SMPD2, SNX10, SNX19, SNX4, SNX5, SORT1, SOX6, SP4, SPATA13, SPDYE6, SPG21, SPINK1, SPIRE1, SPOUT1, SPPL2A, SPSB2, SPTBN5, SPTLC3, SPTSSA, SPX, SRD5A1, ST13, ST3GAL4, ST3GAL5, STAMBPL1, STARD13, STEAP1, STK38, STOX1, STOX2, STYXL1, SULT1C2, SURF6, SUSD4, SYCE2, SYNE1, SYPL2, TAB2, TADA1, TAFA5, TAS2R4, TASP1, TBKBP1, TDRD6, TDRKH, TENM2, TFB2M, TFDP2, TFR2, TGDS, TGFB1, THEM4, THNSL2, THOP1, TIMM13, TLCD2, TLE5, TLN1, TLR1, TMBIM4, TMCC3, TMED4, TMED8, TMEM163, TMEM176B, TMEM220, TMEM233, TMEM273, TMEM8B, TMEM98, TMPRSS9, TNFRSF10A, TNNI1, TOGARAM2, TOP1MT, TP53I13, TPD52, TPMT, TRABD2A, TREH, TRIM2, TRIM3, TRIM31, TRIM37, TRIM4, TRIM63, TRIM8, TRIM9, TRIP10, TRMT2A, TRMT61B, TRMT9B, TRPV3, TSFM, TSPAN33, TSPAN8, TTC3, TTC39B, TTLL13, TTLL7, TUBGCP3, TULP2, TULP3, TUSC3, TVP23B, TYW1B, UBA7, UBAC1, UGT2B11, UNC50, USP12, USP16, USP49, VKORC1, VNN1, VPS28, VPS37D, WARS1, WARS2, WASF1, WDR11, WDR18, WDR55, WDR6, WDR88, XKR9, XRCC5, XRRA1, XYLB, YBX3, YEATS4, YPEL3, ZC3H13, ZC3H3, ZCCHC24, ZDHHC12, ZDHHC2, ZFPM1, ZFYVE28, ZNF107, ZNF124, ZNF155, ZNF215, ZNF23, ZNF263, ZNF320, ZNF329, ZNF334, ZNF34, ZNF408, ZNF493, ZNF503, ZNF512B, ZNF550, ZNF554, ZNF559, ZNF561, ZNF582, ZNF586, ZNF592, ZNF646, ZNF682, ZNF708, ZNF718, ZNF780A, ZNF814, ZNF816, ZNF888, ZNHIT3, ZSWIM7, ZXDC

Column: Supplemental_Tables.xlsx-S15_targetGenes_eQTL-Unnamed_4
Genes (881): AADAC, ABCA10, ABCB9, ABCC11, ABCD4, ABHD12, ABO, ABTB3, ACAD9, ACCS, ACTG1, ACTR5, ADA2, ADAMTS14, ADAR, ADARB2, ADAT1, ADCY4, ADCYAP1R1, ADGRE5, ADH5, ADORA2B, AFG2B, AFP, AGBL2, AGTR1, AGXT, AK1, AKAP10, AKAP6, AKIP1, AKNA, AKR7A2, ALDH18A1, ALDH1A2, ALDH1L1, ALDH6A1, ALKBH8, ALOX5, ALPL, AMIGO1, AMN, AMZ2, ANGPTL3, ANKEF1, ANKLE2, ANKRD65, ANO5, ANXA13, AP1AR, AP1G2, AP3M2, AP4M1, APEH, APOBEC3G, APOC4, APOL5, ARHGAP1, ARHGAP10, ARHGAP24, ARHGAP33, ARHGEF19, ARHGEF28, ARHGEF37, ARID4B, ARIH2, ARL17B, ARMC9, ARPC5, ARPP21, ARRDC1, ASAP3, ASCL1, ATAD3C, ATG16L1, ATG7, ATP11A, ATP2C2, ATXN7L2, B3GAT1, B3GLCT, B4GALT7, BAK1, BBS5, BCHE, BCKDHB, BCO2, BEAN1, BEGAIN, BIVM, BKGD, BMAL2, BMPR2, BRCA1, BRD3OS, BTN3A1, C19orf25, C1orf115, C1orf21, C6orf141, C8G, C9orf152, C9orf72, CACNA2D2, CALD1, CALM3, CAMK2B, CAMLG, CAND1, CAPN12, CAPN8, CARS2, CASP7, CASP9, CBX6, CBY1, CCDC13, CCDC163, CCDC170, CCDC25, CCDC68, CCDC69, CCDC88C, CCNO, CCT5, CD22, CD276, CD2BP2, CD9, CDA, CDC14A, CDC16, CDC25A, CDC26, CDC7, CDK2AP2, CDK5RAP2, CDK5RAP3, CEACAM21, CELSR2, CEP15, CEP192, CEP85L, CEPT1, CFAP46, CFAP91, CFAP97, CHAD, CHEK2, CHI3L1, CHL1, CHRNA4, CHST15, CIAO3, CIB2, CIZ1, CKAP2, CLBA1, CLDN16, CLEC16A, CLXN, CMTR2, CNIH4, CNST, CNTLN, COA5, COA8, COL23A1, COL26A1, COL9A3, COLGALT2, COQ2, CORO1C, CPE, CPNE3, CRK, CRMP1, CRYBB2, CSE1L, CSGALNACT2, CSTPP1, CTNND2, CTSC, CTSD, CTSF, CTSW, CWH43, CYB561D2, CYB5R3, CYP1B1, CYP27A1, CYP4V2, CYREN, DACT2, DAGLB, DALRD3, DAP, DBF4B, DCP2, DDHD2, DDT, DDTL, DDX11, DECR2, DEMA1, DENND2D, DFFB, DGCR2, DHRS1, DHRS7, DIABLO, DMTN, DNA2, DNAAF3, DNAAF5, DNAH6, DNAJA1, DNAJB12, DNAJC15, DNAJC18, DNAJC22, DOCK8, DOK7, DOP1B, DPP3, DSE, DSG2, DTYMK, DUSP14, DUSP18, EARS2, ECM2, EDEM3, EEF1AKMT3, EFCAB13, EFCAB14, EFHD1, EGLN3, EIF1AD, ELFN2, ELMOD1, ELOVL2, EMC9, ENAH, ENDOG, ENTPD5, EPHA2, EPPK1, EPS15, EPS8L2, ERAP2, ERCC6L2, ERO1B, ERP27, ESCO2, ETHE1, ETNK1, ETV2, ETV7, EVC, EVC2, EVI5L, EXOC3, EYA3, EZR, F12, F13A1, F2RL1, FADS1, FADS3, FAM111A, FAM131A, FAM171A1, FAM174B, FAM184A, FAM228B, FAM47E, FAM53A, FANCA, FASTKD4, FBH1, FCRLB, FEM1B, FGF17, FHIP2A, FHIP2B, FIGNL2, FIRRM, FKBP11, FKBP9, FMO4, FOXO6, FOXRED2, FRA10AC1, FRMPD1, FSCN2, FSD2, GAB2, GALC, GALK1, GALNT15, GALP, GALR3, GAS2, GAS6, GASK1A, GCC2, GFOD1, GGT1, GHRHR, GIMAP2, GJB3, GKAP1, GLMP, GLO1, GLRB, GLT1D1, GM2A, GNMT, GON4L, GPAT4, GPHN, GPR108, GPR180, GPR37, GPR75, GPR88, GPX7, GRAMD1A, GREM1, GRHL1, GRTP1, GSAP, GSDMA, GSTA2, GSTM3, GSTM5, GSTT2B, GSTZ1, H3-3A, H4C8, HBS1L, HEBP1, HELB, HERPUD2, HIBADH, HID1, HIGD1A, HIVEP3, HKDC1, HLA-DQA1, HLA-DQB2, HLA-DRB5, HLA-F, HMCN2, HMGCL, HPS1, HRAS, HUS1, IAH1, IBTK, ICAM5, IDH2, IFI27L1, IFI27L2, IFNAR1, IGHMBP2, IGSF23, IL17RB, IL18R1, IL1RAP, IL20RB, IL4R, IQGAP1, IRAK1BP1, IRF5, ITPKC, JOSD1, KALRN, KANSL1, KAT8, KCNB1, KCNC2, KCNS3, KDM4B, KIAA1549, KIF16B, KIF17, KIFC3, KLHL30, KLHL31, KLK11, KNDC1, KNOP1, KREMEN1, LAMA5, LAMB1, LAPTM4B, LASP1, LASP1NB, LCLAT1, LDHC, LGALS1, LGI1, LGI4, LIAT1, LIPC, LITAF, LLGL1, LONRF2, LRATD1, LRCH1, LRCOL1, LRG1, LRP1B, LRP4, LRRC23, LRRC61, LTAP1, LY6E, LYNX1, LYSMD4, MAB21L4, MAD2L2, MAG, MALSU1, MANEA, MAP3K3, MAPRE2, MAST3, MBD4, MBL2, MBOAT1, MCC, MCF2L, MDN1, MED20, MED28, MEGF10, METTL14, METTL2B, MFSD6, MGRN1, MICB, MIF, MIMS1, MKNK1, MLIP, MMACHC, MMEL1, MMP17, MMP24OS, MOB3C, MOGAT2, MPHOSPH6, MPND, MROH2B, MRPL14, MRPL21, MRPL35, MRPS10, MS4A14, MSH3, MTARC2, MTUS2, MUC3A, MVK, MVP, MXD3, MYBPH, MYO19, MYO5A, MYT1, NADSYN1, NALCN, NAPSA, NARF, NAV2, NAXD, NBPF3, NCMAP, NDFIP1, NDNF, NDUFA6, NDUFS5, NDUFV3, NECTIN2, NEK10, NFKBIB, NINJ2, NIPAL1, NIPAL3, NIPSNAP1, NMB, NME4, NME6, NMRAL1, NOD2, NOL11, NOL4, NOP14, NOTCH2, NPLOC4, NPM2, NPR2, NRDE2, NRTN, NRXN2, NSA2, NSUN7, NT5C3B, NT5DC3, NTN1, NTSR1, NUBPL, NUCB2, NUDT5, NUDT7, NUDT8, NUP50, NUP98, NXN, NYNRIN, OCA2, OGFOD3, OLFML1, OSGIN2, OSMR, OTUD1, PADI2, PALM3, PANX1, PAQR6, PARP9, PAX8, PDE11A, PDHB, PDZD8, PECR, PERP, PEX14, PEX2, PEX6, PFDN1, PFKL, PHLDB3, PHLPP2, PIDD1, PIGN, PIGP, PITPNC1, PKN3, PLA2G2A, PLA2G5, PLA2G6, PLAAT2, PLAAT3, PLCL2, PLEC, PLEKHA6, PLEKHH1, PLEKHO2, PLLP, PLPP7, PMPCA, PNMA8A, POFUT3, POLR1B, POLR1E, POLRMT, POMGNT2, PON1, PON2, PPCDC, PPDPF, PPFIBP1, PPIF, PPIL3, PPM1J, PPM1M, PPP1R18, PPP2R3C, PPWD1, PRAG1, PRCP, PRELID1, PRICKLE2, PRKACB, PRMT6, PROB1, PROC, PROCR, PRPF4, PRRG2, PRSS53, PRUNE2, PSD4, PSMA4, PSMD5, PSMG1, PSRC1, PTCH1, PTGR3, PTS, PVR, PYROXD1, PYROXD2, RAB29, RAB38, RAB40C, RAET1G, RALGPS2, RAMP3, RAPGEF5, RASA3, RASSF3, RBL2, RCAN1, RCAN3, REXO4, RGS19, RHBG, RIMBP2, RIN3, RIT1, RMDN1, RMI2, RNF144A, RNF157, ROPN1B, RPL8, RPL9, RPP25L, RPS6KA1, RPS6KB2, RPS7, RRN3, RTL6, RXRG, S100A10, S100A13, S100P, S1PR2, SACK1D, SAMD12, SAV1, SCAMP5, SCML4, SCN9A, SEBOX, SEC14L2, SEC16B, SEL1L3, SELE, SELENOO, SELENOW, SERGEF, SF3A3, SGSM2, SH3BP5L, SH3GLB2, SHD, SHMT1, SHROOM3, SIGLEC16, SIPA1L2, SIRAL2, SIRPB2, SKAP1, SLC12A8, SLC13A2, SLC15A4, SLC16A14, SLC17A4, SLC22A1, SLC22A11, SLC22A17, SLC22A3, SLC22A31, SLC25A27, SLC25A52, SLC29A3, SLC29A4, SLC2A11, SLC2A8, SLC2A9, SLC35C1, SLC37A1, SLC39A4, SLC44A1, SLC44A3, SLC47A1, SLC5A11, SLC5A9, SLC60A1, SLC66A1, SLC67A1, SLC68A1, SLC7A9, SLFN5, SMARCB1, SMCO3, SMCR8, SMG1, SMG5, SMIM13, SMIM20, SMOC1, SMPD2, SNX10, SNX19, SNX2, SNX4, SNX5, SORT1, SOX6, SP4, SPATA13, SPDYE6, SPG21, SPINK1, SPIRE1, SPOUT1, SPPL2A, SPSB2, SPTBN5, SPTLC3, SPTSSA, SPX, SRD5A1, ST13, ST3GAL4, ST3GAL5, STAMBPL1, STARD13, STEAP1, STK38, STOX1, STOX2, STYXL1, SULT1C2, SURF6, SUSD4, SYCE2, SYNE1, SYPL2, TAB2, TADA1, TAFA5, TAS2R4, TASP1, TBKBP1, TDRD6, TDRKH, TENM2, TFB2M, TFDP2, TFR2, TGDS, TGFB1, THEM4, THNSL2, THOP1, TIMM13, TLCD2, TLE5, TLN1, TLR1, TMBIM4, TMCC3, TMED4, TMED8, TMEM163, TMEM176B, TMEM220, TMEM233, TMEM273, TMEM8B, TMEM98, TMPRSS9, TNFRSF10A, TNNI1, TOGARAM2, TOP1MT, TP53I13, TPD52, TPMT, TRABD2A, TREH, TRIM2, TRIM3, TRIM31, TRIM37, TRIM4, TRIM63, TRIM8, TRIM9, TRIP10, TRMT2A, TRMT61B, TRMT9B, TRPV3, TSFM, TSPAN33, TSPAN8, TTC3, TTC39B, TTLL13, TTLL7, TUBGCP3, TULP2, TULP3, TUSC3, TVP23B, TYW1B, UBA7, UBAC1, UGT2B11, UNC50, USP12, USP16, USP49, VKORC1, VNN1, VPS28, VPS37D, WARS1, WARS2, WASF1, WDR11, WDR18, WDR55, WDR6, WDR88, XKR9, XRCC5, XRRA1, XYLB, YBX3, YEATS4, YPEL3, ZC3H13, ZC3H3, ZCCHC24, ZDHHC12, ZDHHC2, ZFPM1, ZFYVE28, ZNF107, ZNF124, ZNF155, ZNF215, ZNF23, ZNF254, ZNF263, ZNF320, ZNF329, ZNF334, ZNF34, ZNF408, ZNF493, ZNF503, ZNF512B, ZNF550, ZNF554, ZNF559, ZNF561, ZNF582, ZNF586, ZNF592, ZNF646, ZNF682, ZNF708, ZNF718, ZNF780A, ZNF814, ZNF816, ZNF888, ZNHIT3, ZSWIM7, ZXDC
